Paper: PMC8362833
Source: Rummagene, which extracts columns of genes from supplementary tables. Genes are given as human symbols even where the study used another organism, and not in the table's order.

Column: Table_1.docx-0-Id
Caption: out 82 prognostic-related genes among 545 DNA repair genes through univariate Cox regression analysis (**Table S1**)  Click here for additional data file
Genes (82): RTEL1, POLD2, PRRX1, TP73, ESCO2, CHD1L, PIAS4, MSH4, PSMD14, DOT1L, DDX11, MCM3, BABAM2, COPS2, EYA1, ANKLE1, SLF2, ZBTB7A, COPS6, POLH, EME2, POLD1, MARF1, SMCHD1, LIG1, CDKN2D, UBE2N, FZR1, MORF4L1, TOPBP1, NPM1, NSD2, TONSL, EMSY, TIMELESS, BARD1, IFFO1, POLE2, CHAF1A, USP1, ATRIP, WAS, ZBTB1, RPA2, USP10, JMY, UBE2A, BRIP1, UVSSA, ARID2, DCLRE1C, MORF4L2, FANCE, NSMCE3, CETN2, POLQ, SLX4, NPLOC4, OTUB1, EXO5, XRCC6, CDC14B, POLR2C, GINS4, DNA2, POLE, PAGR1, GEN1, INO80D, EYA3, DMAP1, XAB2, SUMO1, MNAT1, RPA3, INO80B, TENT4A, RAD9B, WDR48, CDC7, RAD9A, MSH5
